Source: Rummagene, which extracts columns of genes from supplementary tables. Genes are given as human symbols even where the study used another organism, and not in the table's order.

Genes (10): ADAMTS1, BDNF, GDF9, GREM1, HAS2, HSPG2, PTGS2, PTX3, TNFAIP6, VCAN
Column: 13048_2025_Article_1919.nxml-Table_1-Gene

Genes (18): AMHR2, AREG, BMP15, CAMK1D, CCN2, CKB, CXCL8, GJA1, GPX3, ITPKA, LDLR, MSTN, OR10H2, PROK1, SDC4, SPSB2, STAR, TRPM7
Column: 13048_2025_Article_1919.nxml-Table_2-Gene

Genes (6): ALDOA, CCN2, MMP9, PFKP, PKM, SCD5
Column: 13048_2025_Article_1919.nxml-Table_3-Gene_Protein

Paper: PMC12829133
